Gene lists read by software from the paper's tables and supplementary files (Rummagene). Names were converted to human gene symbols, whatever the organism studied; row order is not kept.

Genes (233): MT2A, PDCL, LRCH4, RUNDC3A, TSR1, PCYOX1L, NR2F2, ATP6V0D1, CYFIP2, DIABLO, IDS, ATP6V1G2, ZNF665, BCKDK, CALY, RAB2A, IL17RB, RXRA, ACOT7, ITSN1, CISD1, JUND, SEC14L1, LETMD1, SLC25A22, MAN1C1, PRR11, NAT10, CLIP3, SNAP91, PKP4, ZBTB20, TOMM70, FBXO9, CRMP1, ARF3, DDX41, CHD3, PLIN2, MT1X, ATXN10, ARMCX1, AFF1, TNS1, GAP43, EIF5, FXYD6, RAB6B, CX3CL1, SPCS1, AGK, CEP170B, NISCH, CAMK2B, STXBP1, PPP3CB, NIT1, UBE2N, NBEA, SLC25A16, AP3M2, MAK16, AP3B2, SLITRK5, KIF21B, GPRASP1, RPL34, PHF21A, MAPK8IP2, RTF1, POLH, PLD3, ATP6V1H, RNMT, RPL37A, HPRT1, PTPRN2, DEAF1, MT1HL1, PSME3, ZNF44, B4GALT5, PSMD12, DCLRE1C, PITPNB, DMXL2, RPL13, HAUS2, AP2A2, LDB2, TNIP2, HNMT, GRIA1, FBXL2, ASTN1, EEF1A1, SNCA, MT1E, DBT, SYNGR3, L1CAM, PHOSPHO2, DZIP3, MCF2L, RAB11A, PCDHA12, NFKBIA, FRY, BSCL2, GALNT11, TCF4, ATP6V1B2, TUBB3, RNFT2, FXR1, NELL2, YWHAB, CDK11A, ZRSR2, TRAK1, STAG2, NRXN1, PKNOX2, FGF13, PFN2, RAP1GAP2, CFHR1, ATG3, RPL35A, SUB1, VEZF1, DNM1, MAP2K4, SYN1, NPTN, MEST, PSD3, SCN3B, DIP2A, SLCO4A1, MAPK9, NECAP1, AKAP6, RAMP1, CLTB, HTRA2, HK1, SLC35E1, ABCG4, PRELP, ACLY, KIF3C, MRPL15, PAK2, MAGED1, LAPTM4B, CDK16, VPS11, RIMBP2, TMEM97, ANXA6, CTBP2, SYNGR1, GUCY1B1, RIMS3, TAGLN3, BASP1, OSBP, CACNB3, CLSTN3, PI4KA, PRPS1, NIPSNAP1, MDH2, ACACB, TTC3, VAMP2, YWHAZ, ADGRB3, TBC1D9, TPD52L1, GABBR2, CD2BP2, RTN1, DCAF8, THY1, PEX19, MAOA, CD59, TUBB2A, HSD17B7, ATP13A2, SYT1, PCDH8, ITPR1, UQCC1, R3HDM1, RPGR, FHL1, DAPK1, DCTN3, GNG3, CALD1, CEP350, RPL18, MT1H, PLCB1, ZNF395, IMP4, RYBP, PPIA, MTCL1, FAM168A, PRKDC, NCDN, ACTR10, G6PC3, MT1M, PARD3, SPTAN1, RUSC1, TUBA1B, MYH10, BEX1, ZNF160, PCLO, TUBB, AZIN1, G3BP1, ANK2, BEX3, PCM1, UCHL1
Column: 12864_2013_5470_MOESM1_ESM.xls-query_PD_profile-gene
Caption: SPIED in diverse disease contexts were presented in some detail in the original publication [**1**]  Additional file 1: Expression profile details for queries used in Results analysis together with corresponding correlating profiles from SPIEDw. Excel spread sheet. with gene names, fold changes and p-values for transcripts with significantly altered expression levels for the example PD query and correlating profiles from PD, AD, HD human samples. Correlating profiles form a mouse MPTP model of PD together with a mouse SOD1(G93A) model of ALS and a mouse model of spinal chord injury are also given. (XLS 2 MB)

Genes (1225): MAPK11, JPH1, PITPNB, SOX17, AHCTF1, PSMB2, RIF1, SLC25A18, HIVEP2, LCLAT1, WDR36, TSPAN31, SETD4, POLDIP3, ARHGDIB, UBE2G1, BBX, PKNOX2, VCAM1, IGFBP6, ZC3H11A, PDIA3, LARGE1, FADS6, PIM3, ATXN7L2, RPH3A, VGLL4, PJA2, IGF2, NCS1, DLGAP4, PLXNC1, PACSIN3, NRTN, SBNO1, BRCC3, GSK3B, RABIF, HS1BP3, RAB10, CNIH4, ALG8, TACC1, CTTNBP2NL, PTPRD, MMACHC, FLRT2, ITPR1, SAR1A, MYO9A, APC, SAMD12, SOX12, FLYWCH2, CDR2L, GRWD1, ELAVL4, PPP4C, MED15, FUT9, GLUL, CLIP4, ZDHHC17, TRAIP, NTHL1, ITFG2, SCYL1, P2RY13, PDGFRL, SOX13, EXTL3, CTSK, CTDSPL2, MDGA1, PIP5K1A, TBL1XR1, PDZD2, NEIL3, UBL3, SNX5, HIPK1, TEX9, PRDX2, PHF2, PBX1, TOX3, ASH1L, BCHE, SOX4, HMGCS1, MINPP1, SUZ12, WDR73, HIPK2, ARHGEF19, ARL6IP1, RCC2, FNDC1, ZEB2, IGFBP2, SORL1, PPM1L, UBA6, RIN1, PTPRR, TMEM191C, PAK6, CLOCK, NF2, NKTR, BCL2L2, POLD1, EHD3, CTNNB1, CBLL1, TYROBP, PRKCH, NCEH1, PRKACB, MRPS27, GIGYF2, TENM4, FGF1, UBE4B, GPD1L, TBC1D4, RBM3, MRPL10, SYT1, SLC1A4, DDX21, NLK, YTHDF1, SF3B2, GCLM, LIAS, CHIC1, SORBS2, LDLRAD3, PPP1R16B, TMEM158, ELMO2, UBE3C, CLASP1, APLP2, KCNN2, MAOA, NFATC3, ATP6V0A2, ID3, PODXL, ZFP90, CLDND1, SLC6A13, GNAS, PRKACA, DHCR7, SPRED1, DCAF7, MYT1L, ABCC4, SLC39A14, MASTL, CDKN1B, CREG2, MRPL34, STXBP5, ABCC9, TNS3, RNF144A, NR2C1, DDX18, AHCYL1, GNE, ENDOD1, NRCAM, EIF3L, EIF2S2, TRIM62, NAPG, PIK3CA, CCDC88A, MEIS1, ERC2, SLC22A8, EIF3F, CHST12, AFF4, HNRNPUL2, RAB5B, SSBP2, ADCK2, IGF1R, SLC15A2, WDFY1, FBXO22, PCDH10, DPYSL2, SMURF2, TSPAN4, SPATS2, KIF5A, SMPD1, YRDC, RAE1, CLU, CALR, IL6ST, HSPA4L, TAGAP, KCTD8, ZFAND5, SYPL2, EPHA1, GDF10, ATP6V0D1, LRRC8D, SUPT16H, STK25, FZD1, MCHR1, NLN, ZNF106, ADGRL1, PDE4B, SGTB, EXOC4, PLAT, KCNC1, TLCD1, MIA3, ROCK2, IAH1, ST3GAL5, CPS1, CAPN1, VPS8, GRIFIN, PLXDC2, PSMD7, ANKRD40, C1GALT1, HOPX, KDM2B, MDK, CABP2, OPCML, DEF8, SNX1, SLC66A2, RNF146, LMAN2L, DERA, PREB, PPIG, IP6K1, CLPTM1L, DENND3, SLC8A1, WDR45, NCOA7, TRIM2, ABCG1, CDK16, SRC, EHBP1L1, ATP8A1, ATP2A2, GRIA3, NRXN3, STXBP2, KCNH5, PPT1, STAM2, PIP4K2A, CCL24, MRPS25, CAMK1D, MVD, GALE, XRN1, TPR, LARS2, DIO2, BAZ1B, PEX2, SCYL3, PRICKLE2, CERS6, SEZ6L, PUM1, ASNS, ISCA2, ARAP2, TXNDC5, KCTD5, SNRPG, CREB3, KALRN, PGLS, FKBP1A, SENP8, CBX8, SYNDIG1L, DYNLL1, LEO1, CNIH1, ADGRG1, DENND4B, LARP7, PDXK, HNRNPU, NUP214, GTF2H2, GPR150, NXN, KCNIP1, MLC1, SAE1, PTDSS2, SSBP3, SCAF8, USP1, PLCL1, PRPF40A, MTDH, DHCR24, INCENP, ANAPC5, KCNH7, THOC1, TMPO, CERT1, RPP40, PMEPA1, KHK, HSPA8, RIMS1, CCBE1, ACVR1C, SRSF3, DNM3, TRIM35, GPRC5C, COPS7A, GPM6B, FBXW2, KIF5C, SLC1A2, BRAF, GATAD2B, POLK, USE1, ORC4, AFF1, CELF2, ELF2, KCTD7, TMEM176A, HOXA9, SP3, RNASEL, TTBK2, PPFIA4, NPL, TFPT, CTNND2, NDUFA5, CNTN1, GPS1, CDK20, CPEB3, DCTN4, FAT3, CRYBB3, SLC46A1, CAP2, TIMP4, HMG20A, SRGAP2, SH3GL2, SULT4A1, DOP1A, KCNA4, HAGHL, PTPRN2, SRSF11, VWA5A, ATXN2, FNIP1, TSN, JAKMIP1, MKX, CACNB4, HECTD1, CCNT1, PLXNB3, SRP9, IQGAP1, RNF157, HTRA1, ADIPOR1, B4GALT6, CTSZ, HNRNPF, RGS20, WEE1, WDR1, HLF, SLC47A1, SCTR, TAB2, MAPK15, MCFD2, SRA1, BNIP2, RCAN2, AMPD2, SYNE1, BTBD3, SIX2, OXA1L, SKP1, SCUBE1, RAB6B, DLG2, PHLDB2, AGTPBP1, CREBBP, WDR41, TM7SF3, ERAL1, PLAGL2, PUS3, ARHGEF9, RORB, CHORDC1, NPEPL1, APOLD1, DOC2A, PML, LIN52, ARL2, CNKSR2, NISCH, MTCH2, LDB2, LRRC4, IQSEC1, CNEP1R1, PDHA1, USP15, SASS6, LIN7A, NUMA1, TTL, APBB2, DNMT3A, CHRNB2, WDR47, CDH13, LRRTM3, TMED10, PPP2R5C, MVK, ALDH18A1, SYT7, RAB11FIP4, MDGA2, ITPK1, CYFIP1, CEP170, WARS1, HOMER1, ATXN1, ZBTB39, ZBTB4, JAK1, UNC50, NAV1, CD109, PAQR8, PRDM2, TMED5, DDB2, SDHC, HECW2, CDAN1, PIAS3, OAF, GPBP1L1, VPS37A, B4GALNT1, GSPT1, RTN4, PTPRZ1, LANCL1, GMPS, COX6B2, KDELR1, DEPDC5, PPFIA2, SON, CLCN6, B3GALT1, WASL, GALNT2, PSTK, IGFBP5, HAUS2, LZTFL1, TMEM115, PITPNC1, ATP2A1, RASIP1, RGS7BP, PPP6R3, EEFSEC, RPS6KA2, RAB40B, FEM1B, BGN, GRM1, SNRNP70, GNL3, ARHGAP29, TAX1BP1, PLAAT3, DES, EIF5, GNPNAT1, PLXNA2, CDC40, PRDX6, TOP1, KIF13B, EPHA3, TOE1, CSMD1, CEP350, DHX33, RABGGTA, TRMT6, HSDL2, ADAM23, CELF4, RAPGEF5, PFKFB4, INTS9, TNF, IQGAP2, ALCAM, STRN, FBXO41, FASTKD2, BMP2, CFAP251, ATOX1, CAMSAP2, GALNT10, PHTF1, PDPK1, FGD6, RIT1, KCNA1, DNAJC11, BAG4, CHID1, CDKL2, MOB1A, GPR20, HNRNPA1, ST3GAL6, PTTG1, EXTL2, ADM2, SLC25A1, TMOD2, SLC6A9, F13A1, OPRL1, PRPS2, HEATR5A, GPR37L1, NCOR2, TRIM37, SFPQ, GPR153, MAST2, ZNHIT2, CCDC127, ROGDI, RORA, CNOT8, TPM3, RRAS2, KCNJ3, SOD3, GPX1, ADCYAP1R1, SSB, ABCE1, CCDC134, HMGA2, LAMP2, PMCH, DDHD2, LGI2, CSNK2A2, NBEAL1, PRSS36, ILF2, PIKFYVE, DBP, COL27A1, RAB39B, SRPK2, GRM5, ATP1A2, CHST8, BTBD10, SF3B3, AFG3L2, EGLN1, TCEAL3, HES6, RYBP, RAD23B, KCTD15, DCTN6, FAM156A, ADGRL4, CFAP36, TTC5, KDM6A, AKAP8, MT3, WASF2, DAND5, EIF4H, SEZ6, MAP4K5, CSRP1, JMJD1C, TKT, FMN2, CDS2, CPD, ANKRD16, BTBD9, MTHFD1, PPFIBP1, SLC6A6, SEMA3G, CADM1, IFI35, HCN1, DKC1, NTRK2, SLFNL1, FIZ1, SRP72, ATP6V1A, POC1B, MPHOSPH9, SRRM2, SIRT2, SGCG, SLC35B3, CAPZB, YIPF5, LIMCH1, GPR62, CLSTN2, UVRAG, SSX2IP, PDGFC, PLK4, ENTR1, GATB, MCRS1, ATPAF1, CCND1, CDK12, ARHGAP27, POMT2, UBXN10, IK, HUWE1, CBLN1, GDI2, SOX6, SOX5, SERTAD3, SDC2, GGCX, RBM39, KLC1, NETO1, RHEBL1, BCS1L, STXBP1, CNNM3, FBXO32, EXT2, TSC1, HERC1, HDHD5, UBXN4, TTC9B, DACT2, WDR24, VPS54, CDK4, BCL7A, GLCE, USP25, NKX2-2, CORO7, DGKB, MLLT3, ARIH1, CCK, SHMT1, ALKBH3, B3GALT6, ALKBH4, UBE2Q2, OXSR1, CSNK2A1, SECISBP2, DDAH1, SERPING1, DAB1, PLAA, NUDC, TUSC2, TLK2, ANLN, NEURL1, COBL, BICD2, ITPR2, DACT1, INHBC, NOVA1, TIMP2, RCE1, NSUN3, BMAL1, WDFY3, CMBL, ANKRD27, REEP3, DZIP3, VPS13B, PKN2, CACNA1E, NRIP1, AP3M1, LYPLAL1, USP2, AGO3, FKTN, SPOCK1, ACSBG1, RASGRF2, EVA1A, NSUN7, CLCN5, AP3B1, KIF1B, PKP4, FBL, TAPBP, RNF215, SLC35D1, RNF170, PTGES3, LCK, LGTN, SMARCC1, IKBKG, DPP10, KIN, CAMK2A, GAPVD1, POLR3B, PTGIS, SLC30A6, API5, PRKCB, IL18RAP, GDPD1, CD99L2, ABLIM1, WDR19, THOP1, MSI2, AKAP12, PARP3, ZWINT, KIF1C, PPHLN1, PFN1, VTI1A, CALB1, MRE11, SLC1A3, CX3CR1, ELN, PGGT1B, MTA2, MPPED2, CST3, RFTN2, ST3GAL4, TOR1AIP1, NPC2, OCLN, BEST2, TFG, BSDC1, GSTT1, DPP4, RRP1, HDAC6, LRIG1, HSPA12A, UBN1, FBXW8, PEG3, COX10, EMP2, SENP1, SUDS3, GBF1, SHC4, SFSWAP, UBE2N, PLEK, PIP4P1, RBM25, NLGN1, PNMA2, PACSIN1, PTPN1, ADIPOR2, TMEM44, STAT3, JAG1, RBFOX2, CCDC91, KCNK1, RDX, GTF2F1, PTPN3, PCNP, MEGF11, DPH7, ELOVL4, FUNDC1, EHMT2, PKD2L1, GTF3C2, TTC14, YIPF7, ABCC1, SYN2, COBLL1, LGI3, REV3L, ATRX, WDR12, OGA, AKAP9, WNK1, DPF3, SGF29, SPRED2, CNNM2, STAU2, RHBDD1, RNASE4, FBXL18, DLL1, TIMM50, SIAE, MYH14, ETNK1, WIPF3, RNF187, MSL2, LEPROTL1, PEX5, ID2, R3HDM1, SCN1A, METAP2, MYCBP, METTL15, OSBPL6, MCM5, GPR135, JAK3, GPNMB, FDFT1, ATF6, GNA13, KIF5B, PBRM1, FKBP1B, SYNRG, GSTZ1, ANP32A, NFIB, G3BP2, NRXN1, H2AJ, MAGI2, APC2, KLHDC3, USP11, ASXL2, HNRNPUL1, PPARA, HABP4, PDCD6IP, CLPP, TNFRSF11A, BCKDK, CSDC2, SKP2, LMNB1, ITPR3, GLS, GET1, UBQLN4, KANK1, MMUT, SOX10, DLL4, GBA1, SLC4A4, TBC1D8, ARPC2, GTF2B, KLF7, BABAM2, SET, ZER1, OPALIN, CWF19L1, NAA15, BCAT1, CYFIP2, CCDC39, HEBP1, ZBTB44, RNF185, GLG1, WIPF2, GATAD1, ATP2B1, TCF4, TAF4B, ACHE, ITSN1, PLA2G7, APAF1, SNRPA1, MGLL, TTC3, DALRD3, OTUB1, ABCA1, BMPR2, GBP6, CBL, GNL2, RBM4, ACRBP, ALS2CL, ZMAT1, GRAMD1B, KCND2, MOCS1, NPEPPS, NPHP1, ATXN7L3, PDGFRA, KLHL4, UBE3A, DAXX, DOCK9, CDC37L1, CUL5, RPS6KB1, TATDN1, LAIR1, RAB1B, TFF3, CSNK1D, BLOC1S4, GGNBP2, BACE2, CCNA2, FZD3, TPM2, THOC2, SEC63, VPS53, PHKA1, CCL25, OGN, MAPK12, EIF5B, NTSR2, MOSPD1, TRIM8, WAC, ZMIZ1, PDCD10, PARP1, SELENOP, TSPAN13, NGDN, TSHZ3, UBR2, ENTPD5, MTHFD2, SLC25A51, LUC7L2, GFRA1, IDUA, NEBL, SLC31A1, DLGAP2, TSPAN5, PCBP2, SBF2, RBBP7, PSMF1, FANK1, DHX36, BEX2, PLXND1, SLC12A3, SIRT7, BACE1, DCUN1D1, TRAP1, EIF4B, ITGA7, AP2A2, FGFR1OP2, GNA11, KIF21A, TMEM141, EARS2, KRABD3, ASIC2, RIMS3, SH3GLB1, IRAK1, KCNQ3, TNRC6A, RAMP2, OVOL1, ATP9B, ADD1, FARP1, CRELD1, FBXL17, PPP1R1A, ANKRD11, IL1RAP, LPAR6, DROSHA, GTF3C1, CROT, RAB31, DDOST, NXT2, SLITRK3, HDAC3, SLC13A4, CLDN10, ENY2, TCF25, IARS2, HIC2, MMAB, POFUT1, PCMTD1, RMI1, RO60, FOXP1, CLIP1, COPS3, CPSF2, MYOF, USP3, CSPP1, ALAS1, BCAR3, SFT2D3, LRRC51, RAP2B, RBM26, KLC3, ACYP1, LPGAT1, VLDLR, ADGRL3, ANGEL2, FZD2, KIF3C, SLC35B1, SETD2, GAS7, SP1, ITCH, SFT2D2, NFS1, NRXN2, MMP16, HNRNPAB, CALM1, GPD2, ZCCHC14, ZDHHC23, DDX6, BMP6, NUB1, TCTN3, NFXL1, CHERP, DNAJB14, GJA1, FKBP5, SP4, ENTPD3, GABRB2, CLASP2, SLC25A30, C1QL3, PPARGC1A, TTC7B, TBCCD1, SAMM50, HYOU1, ARHGEF12, NOL3, ERCC1, LIMA1, JPH4, DOT1L, RHOBTB3, MECP2, ARID4A, ABCF1, FAABTP, SV2A, GOLPH3L, SUGT1, NMRAL1, MED19, JSRP1, DISP2, COL3A1, DNAJC30, ALAD, RAB43, PAPOLA, MYO6, RPL12, THRAP3, RRAGD, STT3B, EIF4EBP2, ZHX3, FGF14, C1QTNF4, DHX29, PSIP1, ENAH, ZBTB5, PTPRT, ATP5F1D, IRAK2, CLEC14A, LYST, HNRNPC, BPNT2, POFUT4, GCLC, TRABD, SYNJ2, HIGD1A, CCNI, CHAC1, LYPD6, SCN8A, PPP2R5E, DMAP1, APH1B, CDC14B, AP1M2, WDR43, SORT1, TAGLN, ADAM17, UNC5D, AFF3, SIN3A, NELL2, COL6A2, ZC3H6, CADM3, STMN1, TLE1, KCMF1, SHMT2
Column: 12864_2013_5470_MOESM1_ESM.xls-MPTP_Frontal_Cortex_GSE7707-gene

Genes (1622): FUBP3, HTR5A, TCF20, ETV3, CAMK2D, PRDX4, GRK5, PIAS1, CDCA7, SOCS6, ORMDL3, ATP2A2, SLC4A7, SF3B2, BPNT2, SAFB2, FRMD4B, ZFP90, PODXL, MYH9, BMF, PTPN12, EIF4H, RPS27L, CALR, MRPL13, LENEP, CARM1, MARK1, ETNK2, LIN7B, ZFP14, TLCD1, RARG, DCLK1, SIRPA, SUN2, ABCA1, EXOC8, MORF4L2, GAD1, FBLN5, KCNS3, TMEM33, PPIH, CLDN11, TPM1, ITM2B, BIRC6, EIF1, EIF5, PIDD1, ZBTB2, CACNB4, KIF5A, TSPAN9, MAFF, ANGEL2, MTPAP, CDC73, SPON2, TRIM8, SLC22A12, CACNA1F, MMP14, CTDSPL2, ZFYVE16, ACTR3, SMAP1, EP400, CDC42, CHM, SEPHS1, CACNG7, CDH9, DCUN1D1, TGFBI, ARF6, MIA3, PTTG1IP, ASH1L, TAC1, ZEB2, CAT, UBXN4, SLC35F1, SLC8A1, ACTN1, BCHE, GTF2IRD1, RIT2, CNP, HSPA4, VAMP1, STX17, VLDLR, INO80E, PTN, SORBS1, HAND1, SAAL1, CHORDC1, DNM3, LLGL1, DENND3, NIPSNAP3A, BRWD1, SORBS3, VTN, MED1, SPRED2, CELF5, PRMT3, MLH3, TWSG1, ENC1, BRF1, GRB10, CDK5R1, TSPAN33, CD151, ADGRL3, ENO2, NSD3, RPGR, LETM1, SLU7, ZBTB33, ATP5PB, SLMAP, TERF1, PDK1, DRAP1, CRIPT, AAK1, NOP56, ARSG, GLCCI1, NSMAF, ARF4, CLCC1, ELMOD1, ELAC1, GTF2I, STYX, GLUL, SHOC2, ABCC9, YES1, MAN2B1, TRNT1, CREBZF, MRPS5, IKZF1, A2M, COL4A5, MTERF3, ARHGEF12, STK39, EIF4A1, TCF4, KLHL2, TOP2B, VWA5A, TMEM38B, HNRNPC, ADAMTS5, ZKSCAN1, IRF3, LPIN2, CDC42SE1, AKAP7, VDAC1, SMURF1, NWD1, MOB3A, SPATA13, UBE2N, POLD3, OCRL, IPO5, POM121, SYN2, PANX2, MIEF1, INTS12, TGM2, NDFIP1, DCTN4, CDK18, EPC2, EIF3I, LRP8, UBXN2A, YWHAQ, SVIL, SDF2L1, STAMBPL1, CERK, SLC25A27, PLEKHA8, ZFYVE26, CLCN3, CNTNAP2, SUSD2, DHTKD1, MCAM, EDN3, MYSM1, VAMP7, FDFT1, ARHGEF7, KCNA1, CLN3, TMEM167A, FAT3, APCDD1, NEDD4L, USP36, BMI1, UBLCP1, PCDH10, ARF3, BMPR1A, DACT2, VAMP2, STAU2, HRH2, RCOR3, TCEAL8, IGFBP4, RASD1, TMEM64, GIGYF2, PAQR8, ELOVL2, VTI1A, CCNJL, UBE2E1, ZDHHC2, COX8C, IVNS1ABP, NDUFB5, ARIH1, CFDP1, NIPA2, MOBP, ZNRF3, CREB3, TAOK1, GALNT13, TJP2, KREMEN1, ADARB1, SNRPB, PLA2G15, LRRN1, MTFR1, CDA, FZD8, FRY, ZMYM3, PTGDS, PCSK2, PICALM, AGO2, PDCL, MBTPS2, COMMD2, SH3GL2, RNF187, GABRA1, ALAS1, HSPA8, PRKAA2, G3BP2, NAA30, DDX21, TMEM125, WDFY3, WASF2, PER2, ABCG2, IDUA, BRD8, CAPRIN1, SENP7, HDDC3, LAMP2, ENPP2, HSD17B11, TAF15, KIF1A, SOCS5, RASL11B, FKBP11, CNOT3, PLAGL1, ZNRF2, SFRP4, NOP10, CCT2, AP3S2, BID, SSR4, TNNI1, PDE4DIP, PCYT1B, FBXO28, CD53, MRPL15, SETDB1, ARL8B, UBE2Z, NETO2, GDI2, DZIP3, TNRC18, RHOC, TMEM191C, SMAD4, HACL2, SPCS1, CACNB1, NFIX, LIG1, SRSF10, CYB5R3, LRCH1, STAT5B, IQSEC1, NBEAL1, TMOD2, ITPKC, CANX, GPAM, OAZ1, TENT2, SLC35A3, RBPMS2, MTMR6, HSDL2, TRIP11, CPD, ABCC4, SMARCC1, TEX2, H2AJ, XBP1, ACTB, CCNH, RPS6KA5, SNX27, ZFX, SESN1, KLC2, TNIP2, NTRK2, SEMA4G, KIF13A, CD164, SLC25A36, ACBD3, TUBGCP3, TMED7, MYCN, MARCKS, MRPS14, UQCC1, THOC1, PIK3R1, CHSY1, CNTN1, E2F4, GPR83, AK3, VPS35, NCKAP1L, STAC3, VAPA, CHAC2, ADD1, SLC38A1, HAGHL, ACVR2A, ZCCHC9, CCN4, CLMN, DNAJB8, MOSPD2, ETFRF1, CCDC34, MBP, MRPS15, ZCCHC3, CERS6, THOC3, PRSS36, KIF1B, SRSF1, GLS, DLGAP1, SOX17, RASGRP3, GTF2H2, FLRT3, GALNT6, SESTD1, DHX29, SNAPC4, MYL6, EML2, HIGD1A, CLIP4, TRAK1, CSNK1G2, MIEF2, HPS3, PHF8, TMX2, MYT1L, NEFL, PISD, PRDM2, UBOX5, KCTD2, TCF25, ALG3, NFE2L2, SLC9A8, CABLES1, CHRNA4, PURB, FGF14, PSIP1, SEMA3D, ASNS, FLII, SHC3, KCNA7, KCNJ11, ATP6V1D, POLR3F, LGR5, NCAM1, NACA, PLLP, CPNE3, HEXD, TRPM3, TBC1D9, ARV1, PPFIA1, IL13RA1, COX8A, MECP2, POLB, ALDH6A1, NOP53, MMP10, YWHAE, PPP1R14A, WDR36, APLP2, RAB24, PSAT1, CCT4, TKT, CSAD, RBFOX2, RASSF3, OTUD7B, ELOVL7, KHDRBS1, TGFBR2, NID1, KCNAB1, MRAS, CYCS, TXNDC11, PPP1R3C, MRM3, IFT38, RASGRP2, KMT5A, TSPAN12, PSMA1, COQ10B, UBC, PDGFRL, CEACAM1, CNIH1, FA2H, HNRNPA1, RYR3, FGFR2, DIP2A, RAD21, SNCG, AGPAT4, FGF22, TMTC2, CCT6A, SH3BGRL, ADGRL4, LEMD3, CHIC1, GTF3C3, TYROBP, FHOD3, CCR10, EPRS1, DNPEP, RPS13, PPP1R7, SPIRE1, UHMK1, NUDT6, TSPO2, ZBED4, SLC22A8, NFATC3, SPATA2L, ADCYAP1R1, ADIPOR1, LMBRD1, GRSF1, TOM1L2, POU3F1, MAPK8IP2, FBXO11, PLVAP, MAP1LC3B, BAD, SGPL1, MCTP2, CENPO, ALDH18A1, SORL1, SPAG1, ZNF106, RALA, VSTM2A, TFRC, MACO1, HFE, HMGCS1, TSPYL1, RAB36, ISY1, CNTNAP1, MPC1, ETNK1, PPP1R11, FCGR2B, SLC1A2, CUEDC2, FGFR3, PPP2R5C, ANKRD11, COG1, SPRY2, FBXW2, RECK, SSTR2, FASTKD1, COPA, ACOT11, SLC20A2, THAP7, TNFRSF19, SHC1, FYTTD1, DNTTIP2, CCDC39, PTPRF, TCN2, SCAMP1, ATP5F1A, PELI1, HECA, BCL2L1, DNMT3B, RBM4B, CEP112, ALOX5AP, ATP1B3, CALM3, TAPT1, ARID4A, ATP6V1E1, ASB3, ZDHHC20, SPATA6, ZMIZ1, ATP6V1G1, ARHGAP21, GRID1, RNF126, AKAP9, KIF5C, SART1, MDH1, ARF1, PRDX1, RSRC2, NEMF, MRPL44, AHCYL1, DRC4, AHSA1, RMND5A, PRSS2, QTRT2, COL7A1, TMCC3, SETD1A, GJA1, RNF11, KBTBD7, NEK2, MVD, HTR1A, PACSIN3, SGPP1, CLIP2, GMEB1, MAGI3, EFEMP1, CD14, CRK, DOCK1, KIF3A, HERPUD2, PRIM1, HNRNPUL1, ATP13A3, CD52, ATP5MF, GRINA, NPY5R, CHD6, PKIA, CDC42EP4, NUDT12, RAB8A, TULP4, PNISR, CYLD, MOB3B, GHITM, GPSM2, RARRES2, ATP1B2, PLN, CHIC2, ACAD9, LIG4, DHCR7, GOLPH3, MYLIP, WIPI2, DACT3, RAN, DENND4A, TGFBR1, CALM1, YTHDF3, EIF2B3, TNPO2, BTF3, MAPRE2, NUP153, HOMER2, GGCX, GPM6B, DMAP1, PDCD6IP, HNRNPH1, SHARPIN, SRA1, TMEM39B, CAMK2A, EBF3, KDM3B, SYT11, TXNDC12, NUDT4, LARS2, PLEKHH2, HEXB, SLC22A17, SLK, FBXL18, INSL3, MFAP3, CLU, DRAM2, HDLBP, CXXC1, ABCG8, KPNA4, VSTM2B, RCOR2, ATP6V0A1, NUCKS1, PHYH, TMEM106B, BCL11B, SRPK3, MLF2, LZTFL1, CCDC127, RO60, PDHA1, PNN, PPP2CA, RPS17, COQ5, DBNDD2, ZFPM2, LRRTM3, CRKL, TMSB4X, NDUFA9, TMEM141, SOS2, MTX3, AEN, NCAPD3, SERPING1, PTTG1, CAMK2N1, TSPAN7, PHF3, TCEA2, RBBP6, SNURF, NHERF1, FKTN, TMX1, ARHGEF2, PAK1, NOP14, ATL1, GLRX3, CDC42EP5, NPTN, ASPA, LAPTM4B, LSM11, FOXP4, MGAT3, GNS, CHD4, DNAJC12, GATAD2A, OLFML3, CORO2B, FMN2, BAZ1B, ZNF512B, RGS14, BZW1, LSG1, KLC1, POU5F2, NDUFS4, SPARCL1, CHST7, RERG, TSNAX, TIMP4, CDS1, TSPAN14, CACNA1A, ATP4B, MFGE8, OPALIN, ZFYVE28, WDR77, SH3GLB1, CELF2, DIP2C, UPK2, TTC19, HSP90AB1, PTDSS2, INSR, CBX3, C1QTNF1, FKRP, RPP25, FUNDC1, SELENOP, ALS2, IDS, GFRA2, KLHL9, SSBP3, CMPK1, GRAMD2B, PSMC4, KCNA6, COMMD3, C1QA, CROT, HIP1, ZDHHC12, GSTM1, DNMT3A, GABRG2, HEATR5A, SLC60A1, PROKR2, ATAD3A, CLDND1, SOX5, ACTL6A, PLEKHA6, YTHDC1, SCN8A, SLC52A1, CDK2, PRKAA1, TMEM123, LCOR, UNC5D, RHOG, RNF141, MOB1A, MATR3, CNNM3, AGPAT3, CERS2, ANTXR1, BBX, GABRA5, ZSCAN21, RAB37, SLC2A1, RPL22L1, BUB3, TNFSF8, ARL4A, NRG2, EIF5A, DPY19L1, GNL2, HIF1A, MED25, DAB1, DOCK5, MTM1, SEMA6A, KRT81, OSTF1, ATP7A, ITSN2, PARP12, NTN4, BIN3, YIPF3, SEC61A1, PUS7L, TAF5, ARHGAP18, JMJD1C, DGCR6, COPZ2, MAPKBP1, DYNLRB1, DICER1, YWHAG, CNOT4, SSBP2, NEIL3, LMTK3, ADAM10, TAOK3, HERC3, CCS, URM1, ARHGAP29, GDF9, YIPF4, AVPR2, PYCR3, JAK2, TIMM10B, SNCB, KCNJ9, GOLGA4, ADAMTS4, YTHDF1, MCL1, ADAR, STAT2, USE1, RRP1B, GOLGA3, TPR, RC3H2, NUBP1, PSMD1, NISCH, TONSL, TRIM37, TMEM158, CSNK1D, HSP90AA1, NACC2, POLDIP3, FARP1, IGF1R, RNF138, ADAM23, KBTBD11, PDE10A, ATF2, DZIP1, PTPRS, CTNNBIP1, VDAC3, RPL32, UBE2I, CLIC4, CBX1, BTBD7, PRKCI, TIA1, RND2, CMTM5, IL18RAP, ITGB3, TMPO, WDR89, NFATC2, SCN5A, NUP160, CNTN3, INTS2, ABCB8, DDX46, POMT2, HSPA13, MTF2, RUNX1T1, ERP44, RET, NUDT16, RNF38, SLC10A7, SUCLG2, QRSL1, MGP, MFN1, CADPS, RTEL1, RHEB, SDCBP, CPLX2, CDK5RAP2, ABLIM2, DAG1, RNPEP, ACSL4, PHF20, GPHN, PWP1, JAG1, LUC7L2, SNX16, EEF2K, VCL, VAC14, SCMH1, KIRREL3, CDH20, DDR1, ALDH1A1, MRPL9, DDIT4L, CNR1, PDLIM2, PRSS22, IFITM2, RTN4, MSH3, CYTH1, PDCD10, EGR3, SNX14, HNRNPR, OPTN, ATP1A2, CSTF3, CTRL, NCOA2, EIF3F, NAP1L3, P2RX7, LY6E, SLC25A5, GTF2A2, ROCK1, SYNGR1, RRP1, SRSF7, TMEM47, RANBP6, PTPN6, RABGAP1, CAPZA1, SMNDC1, CCDC82, ZBTB14, NABP1, HS3ST2, CTR9, AGL, SLC2A4, MMD, SIPA1L1, CLTB, BNIP2, NT5C2, DSCAML1, IFITM3, PAN3, VWF, HMG20A, FNDC3A, SOX4, CRYAB, ADK, LEO1, FRAT1, GRIP1, CWC15, TMEM107, VCPIP1, USP20, CNNM4, TIMP2, KDM6A, IL6ST, TRPC5, AFAP1L2, SGSM1, ARNT2, WIPF1, COL11A1, VEGFA, COX5A, CTSZ, RASGRF2, HTRA1, ARMC1, LASP1, INHBA, RANBP9, TACR3, SLC35A5, GCN1, IKBKB, DMD, FIP1L1, NCAM2, THOC2, WDR37, DAAM1, SLC2A8, TNRC6C, MREG, RAB6B, MAPK8, PRKAR2B, DOCK9, SMARCA2, ST3GAL2, CCDC66, TBL1XR1, ARHGAP19, TRMT13, E2F5, TBC1D10A, MTA2, H1-2, PLEKHH1, DHPS, PSMD6, ACVR1, POU3F3, RPS29, EIF4G2, FBXO22, PSMD4, NEK7, PRKRA, CTCF, DHRS4, TSC22D3, VAMP4, EPM2AIP1, SALL3, EDNRB, TUT4, IPO8, MSL2, HNRNPA0, ELOVL4, RNASEH2C, ZYG11B, FRS3, BICD1, SLC66A1, INPP5E, PCMT1, MCUR1, ZBTB20, GPR84, TMEM41B, SETD5, ARHGAP5, CERT1, HYOU1, FSCN1, SCHIP1, MARCKSL1, PRPF39, C1QTNF2, SGF29, LRRC45, RHPN2, PPP2R5A, OCIAD1, KLHL29, EMC6, KLHL24, DPYD, TUBA4A, SNRNP40, TMED10, MAB21L1, CCDC91, NRIP1, GNAQ, KLHL7, PCSK7, ARFRP1, MEST, WNK1, NAAA, HYAL1, PPARD, SOX21, MAP3K10, KPNB1, TRPM7, USH1C, LPP, CLDN12, C4B, SLC6A6, FBXW8, ETS1, TIE1, TNKS2, LDB1, PBX1, NOCT, SYNE1, NF2, BCAT1, PDGFD, MAGI1, RAB11FIP3, RFC1, FLYWCH2, PIP4K2C, HTATSF1, GAS2L3, ID2, BTRC, SEPHS2, TFPT, KAT6B, MAPK6, SNX5, EIF2B2, UBE2Q2, NOL8, ITFG1, FAR1, DRC8, MAP3K14, RPS6, AARS1, DYNC1LI2, ZDHHC5, HNRNPDL, FLYWCH1, SLC33A1, TEX10, SULF2, STMN4, MED8, LMBR1, NEURL1, PIN4, PCDH8, SIRT2, SDC3, PHF20L1, SOCS4, TMEM134, USP14, UNC93B1, APOC4, TMEM14A, PSMD7, PMM1, RPL37, EIF4EBP2, DDX18, CARTPT, NKRF, HCFC1, SORBS2, CAMSAP2, YLPM1, LYPLA1, CADM1, ITGAV, RAB2B, FBXL14, DUS2, TNRC6A, ACTR6, ODF2, ACAP2, TCF12, FTSJ3, HEPH, NEK4, ACSL6, S100PBP, ELL2, PLEKHA4, MYCBP, HABP4, CHRND, DACT1, LSS, NFAM1, PER3, RIN2, TRAK2, RB1, SRSF3, SPRED1, RNF169, CCPG1, VANGL2, PNPLA3, ZFAND4, KRT6A, LSM14A, POU4F2, DCK, SLC12A2, MIB1, PDIA3, HIPK2, CHUK, KLHL4, AIFM2, CALCA, RBM39, DROSHA, LIMD1, RBM18, KIF6, TXNRD3, ADPRS, STX7, ID3, POLRMT, ING1, ITSN1, ARMC8, FBXO32, ULK4, TMPRSS6, CDKN1B, USP53, ACIN1, FKBP5, FADS6, MACF1, SULT4A1, REEP3, REEP5, ATP9A, TXNDC9, ATP6V0D1, LHX9, KPNA1, PRPF38A, USP15, TOB1, NDUFB6, TNFAIP2, ENPP1, PHLDA2, ATP5PO, NEO1, OXCT1, PPIP5K2, BBS1, DHX15, FUCA1, CBLL1, PDXDC1, ADAM17, COL1A2, TMEM161B, TOMM20, EML3, EEF1B2, WWOX, CFAP36, UTP15, ACAA2, RANBP2, ABCB10, SNRPD3, DUSP18, RABEP1, CNEP1R1, PRKAG2, BRF2, EFNA1, POFUT4, DTX4, PCGF6, APH1A, NUDC, BABAM2, STIP1, ATXN2, CISD1, STAM2, TH, UBE2D3, ANKMY2, CASP8AP2, POLG, EXTL3, SKP1, TUB, CENATAC, INPP5F, RALYL, RAB43, SOAT1, AP1S2, HSD11B1, GJB6, ZKSCAN3, RERE, TRMU, ACRBP, CD109, MRPL2, GIPC2, FTH1, CDKL2, PRKAR2A, MBD5, STRN, PSMD9, PLAA, KLHDC3, TMEM144, ZSWIM3, BCDIN3D, ARID3A, CADM2, ZXDB, ARHGDIB, CAVIN2, HUS1, CBL, COX4I1, DCAF12L1, FBLN1, TOR2A, DUSP15, GPT2, CDT1, OSBPL11, PIP5K1A, B3GALT1, SMC5, PCDH7, BTG3, CCDC124, CSNK1G3, ILF2, F13A1, FGF18, FARSB, PRODH, SOX10, EIF4B, GLRB, TMCC1, CDK17, RAD23B, AKAP8, B2M, PLEKHA3, PCDH17, HNRNPUL2, ZNF830, WEE1, CSF2RB, MAB21L2, RPS25, NFE2L3, NMD3, ALG6, EXT2, CHI3L1, ATP6V1B2, ABCC8, TBC1D15, AQP4, DPF3, KLHL13, SLC6A1, TSC22D2, AMPD3, STOML1, UBE2V2, ENDOD1, USP9X, SNRNP70, WAC, ATG4C, SHC2, ATRX, PRDX2, PARP1, SLC25A39, RPL31, CDK5RAP3, DLG5, PPFIA2, F3, RHBDF2, COX5B, MVK, TNS3, CNTD1, NRXN3, SLC31A1, FZD3, PIGQ, TGFB1, NXT2, MAMDC2, NAGK, RAI1, ZFAND2A, GTF3C2, PPP1R3E, LRRC58, GORAB, SLC71A1, RBPJL, B4GALT1, GMFB, PPM1A, RBM34, REPS1, NMT1, KLF6, SLC1A3, GGPS1, TOMM40, PDE7A, NRP1, PITPNC1, WDR55, PPP1CB, UBAP2L, SCAMP5, CEBPB, CLASRP, APRT, SLC25A26, DPYSL4, TFF1, EPHA5, UBTF, MPP7, SCPEP1, GABRB2, GTPBP8, SSBP4, PIGK, GDPD5, SRSF11, PTPN5, COPS7A, RPL5, HIBADH, RFC4, JOSD2, MGST1, SURF4, SRR, HTR4, METAP2, MAN1A2, THRAP3, BMPR1B, RABGEF1, PTGR2, RAB11FIP4, TMEM126A, NSUN3, TSC22D4, MYLK, SCFD1, AHNAK, HIPK3, HECW1, RGS9, KCNIP1, DNM2, FBXO45, ATP6V1C1, NSRP1, RDM1, SP1, TMEM185B, SBK1, ST3GAL6, PAICS, CDH2, EFNB2, TM2D2, KCNQ2, CCDC126, ACSL1, EGFR, JMJD6, PIK3CA, GRIA2, MTG2, ZWINT, ITGB7, EEFSEC, DPM1, GAB1, TRARG1, SRPRB, PMPCB, KIF5B, PLXNA3, KRT78, TERF2IP, MAT2A, ME2, USP31, KDM6B, SMC1A, PLEKHF2, CRYZ, EN2, UBA3, MED13, RASGRF1, RIOK1, PPP1R9B, PPIG, INSC, DYNLT2, TNPO1, RBM25, FGD6, HNRNPF, C1QB, CALD1, USP42, SLC38A2, BIN1, ERCC4, PHF7, IFITM1, DOCK4, PHLDB1, NFS1, GPR37L1, DIDO1, TCERG1, GDAP1, IPO7, PCDHA1, NPTXR, PDE8A, PSMB4, HHIP, ADAMTS2, ZBED3, H3-3A, FARP2, TIMM44
Column: 12864_2013_5470_MOESM1_ESM.xls-MPTP_Mid_Brain_GSE7707-gene

Paper: PMC4046673 (part 1 of 4)
